Paper: PMC5670244 (part 14 of 24)
Source: Rummagene, which extracts columns of genes from supplementary tables. Genes are given as human symbols even where the study used another organism, and not in the table's order.

Column: 41598_2017_15221_MOESM6_ESM.xlsx-GlattOut-Unnamed_117
Caption: The constructed network contained 21**5**  Supplementary Table 5
Genes (583): SLC24A1 USP9Y H3-3B KDM4B MIDN PAQR8 TCEAL3 FRAT2 NUP188 MANSC1 ZBTB34 GNAI2 ELMO1 RTN4 ZMYND11 MAML3 ENOPH1 GET1 CARMIL2 CHIC1 RUFY3 UBXN2B SNRPA MIMS1 PLCG1 RTF1 ULK1 ZER1 RBM41 ZNF382 PAK2 ZNF813 SCAF11 DGCR8 PITRM1 RP2 FLII THUMPD3 EIF2B1 NFIL3 LBR PACSIN2 PINK1 SFT2D1 PTBP3 EIF1AX SDHB ZSWIM6 UBA2 MAP2K3 ILF2 HHEX ZNF573 MBNL3 MAPK1 RRP1B MXD1 NOD2 MINPP1 RASSF5 CMTR2 UBE3A UTP18 ZDHHC18 ST8SIA4 SHOC2 MARK2 PMS1 FAM120A TXNL4A SIRT7 SUPT16H TREM1 NCOA2 SNX5 FASTKD2 HDLBP OGA OAZ2 MLLT6 RNF135 ROCK1 UPF3A RAF1 LRRC8C RPL32 ZNF782 RFK ZNF775 DYSF LRIG1 MOB3A ETV6 MME ZNF395 UBE2W RAB11A SLC25A46 WDFY3 UBE2B CROT SCLT1 USP8 USP32 SPAST NDUFV1 NIT2 PAIP2 NUDCD3 INTS9 FRAT1 CMTM6 WIPI1 KCNQ5 HSD17B11 KLHL21 TP53RK HIRIP3 DROSHA SP1 DENND10 PRR13 TLR5 ZNF827 GTF2H4 NT5C2 SIGIRR ZNF681 MAML1 ITPRIP PHKA2 SERINC1 IP6K1 PPP4C MRPS33 MEFV ATOSB FYTTD1 TSEN34 TBC1D9B AFG2A VMP1 TYW3 GIMAP7 RPSA TRAP1 FOSL2 ELP4 STT3B MRPS5 GAB2 DAZAP2 VASP GCA TRIT1 RAB11FIP1 JUNB UROD TRMT1L PTAFR DNAJB6 IFITM2 MAP3K5 MTMR2 RCN3 RASGRP4 RPL5 RAD54B HPS4 ERF TRIM37 MRPS2 TSNAX SUSD6 STAT5B PDHB TOPORS SKA2 PRKCD SUPT4H1 GTPBP8 WSB1 CFP NAA16 STRADA ZBTB1 WDR3 SDR42E1 NAA25 TREML2 TMCC1 SESN2 RXRA PTPRC DDX55 CXCR1 RNF121 LAMP2 MSN POLR2M MTA2 RPS5 HEATR6 SORL1 SLC19A1 RPGR MTX3 RFTN1 PLCG2 GTPBP4 MTFMT SNX30 SMARCAD1 RB1CC1 FTSJ3 EIF2B5 UBL7 RTN3 IMMT LRBA ZNF607 RGL2 NUCKS1 TMEM88 SLC11A1 EIF2B4 SYNJ1 ZFYVE16 XPO4 RPL21 DET1 HNRNPH1 TAF1B RPS21 MTO1 SOD1 USP3 CPPED1 GNB2 TNNI2 ZNF22 NR1D2 PTEN TAF7 POGLUT3 RNF125 RFFL IL1R1 SLC27A5 ZNF146 LMBRD1 TLR1 RBBP7 FAR1 YIPF3 OS9 RPL13A CTSS TCEAL8 PTGS2 MGAM TMBIM1 TFE3 PTER VMA12 KRI1 ZNF746 STAT3 TGFA PAQR3 CASD1 NCOA1 SLCO3A1 MBTPS2 GBE1 INVS MAPKAPK3 PCID2 DOCK5 CHMP3 VAMP3 TBC1D30 TM2D2 SEMA4C TAF9B DNAJC2 RRN3 CUZD1 RC3H1 PIBF1 MXD3 MKRN1 PPP2R2A CUL2 PRKACB ORMDL3 PELI1 IL6R NUCB1 KLF6 FUT7 UPF1 SIRPD SUCLG2 DCP1B SLC12A6 GLI1 BLTP3B ZNF600 RHOG DCAF1 PPP4R1 TUBGCP4 NARS2 UIMC1 FHIP2A ARHGAP45 RNF169 TIPE1 RNF40 SRSF4 KLHL20 TPD52L2 PHC2 RPL23A RPL36A ZBTB24 DBT SCMH1 RAB2B STX3 SLC20A2 TNFRSF1A PPM1A KIF20B MYO9B SPI1 STARD9 RNF111 VARS1 NINJ2 TMEM68 IER3IP1 YPEL5 FXN SETD1B YARS1 SOS2 ZNF766 RAB27A THYN1 LLPH JMJD1C DEF8 LSM5 DOCK10 MTMR3 RWDD1 RAB4B XPR1 UBE4B MAP4K4 PIGK NFAM1 OSBPL2 WAC RPS27 SIDT1 RRP15 STX6 TRIM11 PRPF39 ZC4H2 THTPA RAB3D USP5 ITGB3BP PAF1 ST3GAL2 STXBP2 ZNF227 ZNF467 MMAA ZZZ3 PGAM5 DPH3 CDC42SE1 POLR3D RBM47 METTL16 DLG1 PSEN1 SLC6A6 SVIL SRCAP HSDL2 TECPR2 SLC35A2 PROK2 NDUFA9 HNRNPH2 PIP4P2 EFHD2 P2RY13 TNFRSF9 SF3B3 DENND3 TYW1 SBNO2 WWP2 IPO9 KDM6A CSF2RA CYRIA RARG GMIP MSL1 EGLN2 SLAIN2 MAU2 RPL37A GOPC REPS2 UBAP1 RNF26 SEC14L1 PRKCH KDM4C POP5 ZNF91 TMCO6 MARK3 OTX1 SLC12A9 NUP54 TNRC18 RPS12 M6PR HSPA1A N4BP2 UBE4A PURA SPTLC1 SNRPD2 MPZL3 ZNHIT2 SNRPC YY1AP1 OSBPL11 MEX3C TMEM127 COP1 PTPN14 CXorf38 ITPRID2 CLIP1 FBF1 RAB22A ZNF106 GSK3A PIGH PRPF19 SLC35A4 RPL27A PEX26 TGFBR3 ZNF540 UTP23 FBXO38 PLAUR LPAR5 RHOT1 PRKAB2 RPL4 WBP2 OCIAD2 MCCC1 METAP1 MCCC2 TLR8 SYNCRIP EXOSC10 METTL18 ZNF7 CPEB2 VMA21 TIMP2 ILKAP PAN2 IMP4 HADH CSF2RB LAT2 HACD3 MKNK1 TSHZ3 XPO6 MAP3K2 TMEM43 RAB7A PSMB2 SPTAN1 MIS12 EXOSC8 TMTC2 INTS6 PHF20L1 N4BP1 TRAF1 SPCS2 PLXDC2 STRN4 TADA3 PPP5C FBXL13 CKAP5 PSTPIP1 RPS7 PKN2 ITGB1BP1 KLC1 SMAD3 GRINA GDE1 LTBP2 ZNF431 ZC3H8 HEATR1 UBAC1 GOLGA2 RANBP1 RAB2A TIMM23 THBD EXOSC2 RPS3 LAX1 S1PR1 TOP1 NFE2L1 ZNF586 SMAP2 PARP8 IFFO2 RAB8B EXOSC9 LPIN1 ZNF696 PHF19 PDCL3 SKAP1 TNIK SIPA1L1 ZYX GRK6 MTREX TALDO1 ETF1 IRAG1 KDM3B ERMP1 PXN IPMK TMX2 RNF149 SAAL1 NAE1 VPS13A ZNF790 NUMB CXCR2 GIMAP6 ZNF416 PYGL ZNF841 GSPT1 GIT2 PRPF31 CCT2 MYD88 WDR43 DDX24 MAP1LC3B2

Column: 41598_2017_15221_MOESM6_ESM.xlsx-GlattOut-Unnamed_119
Caption: The constructed network contained 21**5**  Supplementary Table 5
Genes (552): ZER1 FCGR2A IER3IP1 RGL2 CHUK XPO4 MAPK9 NUAK2 GMIP STAC3 GTPBP4 RPL22 PELI1 GPANK1 SEC14L1 HNRNPR ZNF549 WDTC1 RWDD2B RASGRP4 RPP38 RPL18 LRRC41 ITPRIP NUP153 IFT74 ZNF831 PURB TESK2 RNASEL FTSJ3 LANCL2 MAP4K4 WDR75 PRADC1 ZNFX1 STX7 PPP1R10 TBC1D1 NCOA6 WDR46 RTN3 RALA TSEN34 SNX13 ZNF181 SERINC2 MRPL17 MAP3K3 ZMYM3 PPM1B PDIK1L ZNF569 MSL1 PI4KB DOK3 ZNF146 INMT CRY1 ELAC2 TNFRSF1A FRAT2 SRPK2 TOLLIP SP3 NCOA1 TOMM70 MRPS18B SYNJ1 CHD1L SSBP1 MEGF9 CXorf38 ZNF687 PLEKHB2 ZNF106 TMEM192 HK3 IPO9 POLD2 SLC9A1 STX10 PDE7A GLMN FGD3 ELL PHIP GPR108 PTPRC FAM120A PCCA EVL TDP1 IL10RB ZAP70 TUT4 RAPGEF2 ZNF696 SUPT16H PLEKHM3 ENTPD1 EHBP1 MAP2K4 DEDD GIMAP7 RAF1 MANSC1 FUT7 PDK2 PTPN12 TGFBRAP1 UPF1 SH3BGRL3 RPL6 GDI1 ECE1 XPOT USP9X TFE3 CMIP HDHD2 RELL1 EXD3 NOL11 IMP3 LTV1 MARS2 WBP4 WDR89 GOT1 ISG20L2 RPS27 PRKCQ PRKCD UCK1 THUMPD1 SELL TNFSF10 SPI1 SMC3 RPL5 SLC38A1 MAPKAPK2 PANK2 ZBTB47 ZBTB11 LBR KRR1 TCEAL8 WDR1 SLC25A37 TOMM22 MTRR KIF3C IFNGR1 MINPP1 HGS PLIN2 STX17 IL1R1 PDHX MYEF2 STAT3 PRMT9 SPAG9 ENOX2 PPA2 LIG1 HAL SDCBP FBXO25 KNTC1 HHLA1 GOSR2 EIPR1 LYN TAB2 SLAIN1 ZNF281 RIOK1 RGP1 USPL1 TCERG1 ZNF43 DGAT2 RPL4 PCMTD1 WDR43 DDIT3 NOP14 TCF7 USP9Y SLAIN2 FAM120C MAGOHB MED16 SRGAP2 KDM6B TAB3 ELP1 PTK2B PLXNA3 SDAD1 ZNF84 RMI1 PORCN KIAA0319L PLAGL1 SP1 PDLIM7 PPM1D SEC24D RMND5A PSMD13 SLC26A11 NCSTN OSGIN2 PKN2 CYB5R4 SERTAD3 SRGN METTL5 SERPINH1 PDHA1 TRAP1 SPN LRIG2 YPEL5 RBCK1 RNF38 NACC1 ABRAXAS1 QKI DEDD2 MOSPD2 SETD1B ULK1 IPCEF1 UNC93B1 RANBP6 H3-3B BLTP3B UNC119 EGLN2 MED28 ZNF530 CXCR2 IST1 RHOA FBXO11 UBA1 MBD6 CFAP58 SMYD5 SFXN2 IMPDH1 COG2 RFFL KIF20B ULK3 TBC1D10B TBL3 TOM1L2 UFL1 SYNCRIP PTBP3 RNF167 NECAP1 FMNL1 TBL1X RASSF2 VDAC3 MBOAT7 PUM3 COP1 SAMD4B TBC1D22B PARP8 N4BP1 UBE2R2 PILRA WDFY3 GLIPR2 RORA TM9SF2 ZNF92 VAMP3 PRKACB TUBG2 MRPS7 MAGED1 UBN1 UBIAD1 DYNLT1 CDC23 HAUS6 P2RY13 GLT1D1 RPS4X TMEM242 MYO1F MTA2 PYGL EIF2B5 SLC35F5 SLC25A35 THNSL1 CMTM1 ZNF589 ZZZ3 PES1 MTA1 MNDA KIAA0232 RAD21 SLC16A3 PIP4P2 CSF2RB CSF3R SLC22A4 R3HDM1 TOR1AIP1 SPSB3 PURA TOPORS MRPS9 RXRA INPP5D MRTFB UBXN11 SMARCB1 KPNA4 IQSEC1 SELPLG CYRIB ST6GAL1 FCGRT TNFRSF1B OS9 MTMR10 DCAF16 MCCC2 MAPK3 EXOSC10 RUNX2 POLR2M NAA15 IKZF3 MTMR3 ZBTB25 TNFSF14 GTPBP8 NOP56 STX3 LYRM2 POLR2J PLAC8 LETM2 PWP1 ZNF691 CREBBP RFX7 HBP1 UIMC1 PAQR6 RFC4 NOP10 LBH LAT RPL30 NUP210 FAM131A TAOK2 NCF2 TRIP4 TMPO ZNF790 MPZ CYB5B HEMK1 MAEA LTBP2 ST6GALNAC6 HEATR1 PRPS2 SLC19A1 RAB5B NKRF NUP58 KIF3A HSDL2 SRSF7 PRMT6 SHOC2 FPR1 EIF5B TMEM127 DHTKD1 PTPN4 TRIB1 NAB1 SLC41A1 TNFRSF10C RPL36A NGDN DNAJC2 SLC41A3 ZNF808 SKA2 ZNF22 FAM53C RASSF7 MTMR6 MOB3A RTTN RAD23B UBAP1 GTPBP2 USP32 ZNF275 PCIF1 ZNF780B OSTF1 XPO6 RAC1 OGFOD1 TNRC18 RNF145 ICE2 SLC38A6 RP2 NOM1 RAB7A SLC39A8 FBXO31 TSPYL1 ZNF816 POLR1C VASP TMEM97 RPL34 RPSA TALDO1 CNOT9 DPH2 STAM2 MXD1 GPN1 YIPF3 GOLGA2 VAMP7 ZDHHC18 OFD1 CERT1 PTEN SLC15A3 SCMH1 RNF24 ZFYVE16 ZNHIT3 SLC25A44 TLR9 DENND3 H3C4 PXN GNAI2 PRDM8 VPS13A TMEM181 OSBPL2 TRIM59 KDM3B IPMK RAB32 GGA2 MTREX SLU7 CYP20A1 SORL1 PGAP3 VPS4B TMEM214 DPY19L4 PHC2 TM9SF1 TREM1 ENTR1 TLE3 HSD17B11 SEC22A NDUFAB1 GCA RNF41 IP6K1 NAA30 PACSIN2 RPS29 SIRPB1 KRT23 RPL27A EGLN1 RNF220 PPAT DNAJC24 MBLAC2 ZNF267 RCOR1 RER1 KDM4B LPCAT2 WASF2 CDK5RAP1 SRSF3 PPP4R2 CUL5 TIMP2 DGCR2 NAP1L2 RPS6 TP53RK UCHL5 GNL3 DCTD KAT8 WAS TPT1 PTCD3 WAC TTI2 RAD18 ZNF563 ELP4 TOX RBM19 LAPTM4A FAM174A SMG5 TMEM43 SPECC1 RAP2C DHX30 GLIPR1 RRM1 RPS14 ZFP36 ZNF383 TRIM25 GAB2 SPTLC2 MARK3 MED13L TNNI2

Column: 41598_2017_15221_MOESM6_ESM.xlsx-GlattOut-Unnamed_121
Caption: The constructed network contained 21**5**  Supplementary Table 5
Genes (545): ZBTB42 ZDBF2 RUVBL1 KAT8 SLC35D4 FFAR2 TNFRSF10C SFXN5 DOK3 RPS29 PADI2 HNRNPR DDX3X IGSF8 USP3 PRPF38A RGL2 NAA30 TAOK3 DENND10 MPPE1 TAMM41 SLC2A3 WBP4 KMT2E SETD1B H2AC18 NRIP2 RPL5 RNF130 SPEF2 IFNAR1 NDC1 PPM1B RAD50 NAIF1 ZNF217 ZNF354A TRIT1 SLC25A32 RANBP1 UBE2B RLF USP16 NPEPPS PITPNA WDFY3 ZDHHC7 PHTF1 KRT23 TCAF1 CNST PLXNC1 TCEAL8 NUP43 WDR36 SKI TRUB2 CCDC25 RRM2B RUNX3 POLG2 WIPF2 MLKL MTRR TMEM135 MTM1 SNRPD2 GCA METTL8 UCKL1 PDK3 ITGB7 RMND5A RTN3 FHIP2B TXNDC17 TMEM71 SMNDC1 SMC6 EOLA2 HMGN3 POLR2K ZNF790 WWP2 DNAAF10 STAT3 CDC50A TECPR2 CYP2U1 PTBP3 NOTCH1 R3HDM4 ZNF586 ST3GAL2 RSBN1L DCAF17 PTGS2 PCNX1 EIF1AX TREM1 VPS4B YIPF1 HGH1 NAP1L4 MBP VPS13C TXNRD1 ZNF287 KLF12 SNU13 NECTIN1 TNIP1 ZNHIT6 TNFRSF1A STX7 PRKCD DOCK10 XPOT RPL6 NOL8 DYNC2H1 DGCR2 SF1 HSF2 CSF2RB SDHB ZFP36L1 XRCC4 KXD1 WDR54 ILF2 MIGA1 YPEL5 ITPK1 UNC13D PDIK1L SHQ1 IFNGR1 ZNF827 LEO1 SQOR GNB2 SNX13 SLC41A3 ZNF710 DDB2 ME2 PKIA XPO4 PHF12 TSC22D4 WRNIP1 ROCK1 GRK6 UPF1 WDPCP NAA15 NBEAL2 SRPK2 SPI1 SDCBP MBOAT7 SSB MRM3 LTV1 GPR108 PRPS1 SPATA2L SOS2 DPF2 HK3 AFG2A NCOA1 SNN TBKBP1 TANK TRMT1 LRPPRC MXD1 SIRPD SKA2 HNRNPA1 FBXO25 ITCH TOR1A LBH ELP3 DNAJC11 TRIM16 RAP1A MIER3 MRPS27 LAMP2 RASGRP1 RAB11A PLEKHB2 SPAG16 SLC2A1 MINPP1 STXBP2 RBM47 UROS ZNF45 PREPL ZFAND1 LPGAT1 SIGIRR RPS27 PLEKHG4 KCTD2 EIF2B1 RASSF2 DIS3L DAZAP2 ZNF566 RPL18A COPS8 PPFIA1 USP9Y FGD4 NDUFB2 TRIM68 HECA DENND3 SLC25A37 MANSC1 PRMT3 ZNF91 KRIT1 ZNF551 DROSHA EP300 SPAST RP2 LAT2 SYNGAP1 KDM6B SEL1L GTPBP4 CKAP4 WDR4 PSEN1 RYK UBXN2B ZBTB33 ZFYVE16 ZNF510 GRB2 RPA3 MARK2 ZNF646 STARD9 RBM10 MYO1F MCOLN1 MAML1 TACO1 TRIM25 ELL TLR1 IFNGR2 ST6GAL1 NDEL1 TMCC1 RAB11FIP1 ZNF106 TRMT5 NUP54 USP54 JDP2 TOMM70 RAC1 IL1RN TNIK NOC2L ITPRIP MDH1 DCP1B TOPORS OSGEPL1 ZNF845 SAAL1 IQGAP1 RILPL1 PYGL ZZZ3 MGAM EXOSC10 RPL35 RABL3 RASSF3 PLSCR3 ZNF33A LILRB5 MEFV PPM1A RNF20 CTBS PGM3 RAF1 SSNA1 STK16 USP19 TMEM102 TIMM50 TFEB MSH2 MSMO1 IST1 PLCB2 GIMAP6 HNRNPH1 TSG101 IMP4 GLOD4 TBC1D22A TIRAP GDE1 ZBTB4 OGFRL1 IRAG2 FMNL1 MCCC2 SPAG9 MLLT10 SNRPN ZMYM3 RHOG MOB3A USP25 DENND5A ZNF146 THEM4 DRG2 WAC MAPKAPK5 MAP7D3 PSMG3 NCF4 TAF1B STAM2 OSBPL11 PDCD11 TPD52L2 WDR26 RPS3 ZNF22 GDAP1 NCOA2 N4BP2 ELF2 SLC9D1 MAN2A2 TOMM7 MTG2 UBAP1 CDKL5 ICE2 RNF24 SH3BP2 TTC31 GOSR2 MAPK1 NCBP2 TET3 WDR75 GLIPR2 DHX8 MAPK14 PXN WBP2 KPNA5 RECK GNPNAT1 RALB GMIP IQSEC1 THOC2 ST6GALNAC3 UGGT2 MTFMT TRUB1 MAU2 NFYA VASP PELI1 WDTC1 ENOPH1 KCNA3 GET1 MDM2 MKS1 PAPOLA N4BP1 HSPA6 ZNF41 FAM53C PGAP3 NOC3L MKRN1 RASGRP4 NCF2 PDE4DIP PAM ELK4 GUF1 SETD4 PPP4R1 OSTM1 RPL7 IGF1R JAK1 TRAK2 PPIL2 TSR1 RRP1B SNRPB RAB7A PPP3CA PSAP STAT5B TAF9 SUSD6 SLC2A4RG FAABTP UQCRB COX10 SLC30A4 RPL26 SYNRG FRAT2 PINK1 SORT1 IRAG1 MTMR3 NUP98 HBP1 LCK USP32 YTHDF3 RPS8 ZNF248 CLEC4D ULK3 TLE3 SMCHD1 MAP2K4 PACSIN2 TLR6 FCHSD2 TEX10 SLC35A2 SRP68 MRPS7 PATL1 SLC9A8 METTL13 GK RAB1A FCGRT KDM6A PHF2 SP1 HPS3 ITPA PPP1R15A S1PR1 NOP2 NIPA1 RPL31 PRR13 SETD1A CYRIB HECW2 IP6K1 EIF1B TMEM134 UTP15 FANCC CROT RB1CC1 SBDS CDC42EP2 GIT2 LASP1 RYBP RRP1 SLC25A46 GPD1L STX3 RGS14 SREBF1 MAP3K5 PKN2 SNX4 RAB3D LIPT1 DDX1 TMEM59 GNAQ S100A9 RPS5 PAQR3 TGFBRAP1 SLC6A6 KIAA0825 GTF2H3 MRPL3 GAB2 HNRNPA1L2 SEPHS2 TOP3A TCN2 VPS28 TSC2 FOXO4 RARA ZNF267 CERT1 LRTOMT YIPF3 STAG2 SNAPC3 INTS9 VAMP3 RAD21 KIAA0513 PPM1K COP1 FANCF RPS16 YARS1 WAS ZNF148 RALGAPA2 ZER1 PDLIM7 VIM FBRS ZDHHC18 IPMK CEP20 RAB33A EPRS1

Column: 41598_2017_15221_MOESM6_ESM.xlsx-GlattOut-Unnamed_123
Caption: The constructed network contained 21**5**  Supplementary Table 5
Genes (533): HSPA1A TFEB MESD SSH2 RPUSD4 FBXO21 IL13RA1 UTP18 LSM11 ZNF420 TBC1D10B GORASP2 TSEN54 TRIM16 SLC10A7 ESF1 SPI1 EPHB4 POLR3E RENBP FEM1C IMPDH1 SPG21 RPL6 SBDS NSFL1C PINX1 EIF2B5 RPL37A TMEM127 CPD MPZL3 TSPO RPP21 ITPA RBM23 RECK SNX18 SLC25A12 S100A9 TRMT6 CTBP2 RPL7A PPM1A KIFAP3 KDM5D UCHL5 SGMS1 LYN CYRIB VNN1 RB1CC1 VPS4B NOP58 SPNS1 LTBP2 HECA RAB21 TSR1 MMADHC GAB2 MARCKS PXN SNRPA KIF13A MED13L PIK3CD GMFG NEMP2 SP3 DNAJC2 H2AC6 RPA2 LASP1 MRPS30 STARD10 PAIP2B SNRNP40 DROSHA OR52K2 TTC3 MSL1 COPS7B STAU1 STARD9 DYSF NIPAL3 ITGA5 SF3B6 PELI2 RNF24 HSF2 KRR1 KDM5B TOX UBE2W FRAT1 ZPR1 SART3 NDEL1 UBN1 KPNA5 RAD21 TNFRSF1A SIGIRR MOB3A SH3GL1 RPGRIP1L ZBTB40 POLR2M RRP15 NASP GRB2 GNAI2 YTHDF3 MAP2K3 QKI ZNF587 JDP2 TSG101 EIF4A2 ZDHHC18 CSF3R GPAM GSK3A SCNM1 H3-3B YPEL3 LAMP2 RXRA HLTF IFRD1 CLCC1 PHF2 SREK1IP1 PPP3CC NLRP6 UBAP1 SACS TOMM70 PDK3 RETREG2 THYN1 NCOA2 PRKACB PELI1 HGH1 FAM131A HACD4 KDM6B TRIP12 MRPL11 ITSN2 WWP2 MTA3 FANCF LILRA2 POLL SLC22A15 DNPEP TLCD5 STXBP3 MPHOSPH10 SLC25A44 CYB5R4 NSUN2 FASTKD4 UPF1 FGD3 GPANK1 PEX26 ZNF146 PRKACA CLIC1 RNF121 YIPF3 RIC8B SMARCAL1 DCAF12 RAB36 CXCR1 RAP1GDS1 CEACAM3 GUF1 SRSF8 MLX STXBP4 SELENOI SP4 SKI MRPL9 DIP2B SPATA2 NEDD9 PLAG1 SPAG16 MIDN SLC12A6 WRN WDR89 RSAD1 UBLCP1 NEK6 PTPRE IP6K1 POLA1 MAPK1 GALNT7 MAGED2 NBN LIMA1 RPL9 TUBA1A RCN3 POLR1C UBR2 RPL32 RNF149 XRCC5 GIMAP6 ZMPSTE24 RPL17 FCHO1 RASA3 FURIN IFT54 THNSL1 ZC4H2 DPEP2 MOCS2 RPL36A TGFB3 GMIP REPS2 ZNF383 XPO4 CCDC91 TFEC PPM1B H1-2 TUT1 PPOX ZBTB48 PREX1 HSPBAP1 FNDC3B RBL1 EXOSC10 STAMBP SORL1 TALDO1 POLR3A UQCRC1 RAF1 PTBP3 WDR46 CDK8 ZNF680 MRTO4 HINT2 TPT1 NRIP2 RPS19 MLF2 VCPIP1 FAM53C DBF4 SLC38A6 ZNF253 PPP1R12A MGAT4A UMPS MIMS1 UBE2H TMCC3 SNRPD1 LARP4 RAB5C ZNF566 OSBPL11 TCEAL8 DHX34 ZAP70 ZFYVE27 ZNF467 TMEM43 MAN2B2 SLC9D1 RNF115 HSPA6 R3HDM4 NBAS CWC25 ZNF217 TIMM17B RAP2C F2RL1 SPINT1 SSRP1 ELP3 TOR1A STAG2 SEC22A WBP2 HEMK2 ZFP82 GIT2 EDEM2 SSBP1 VPS13C RORA TP53INP1 PNRC1 SIGLEC5 NOL8 SPAG1 ZNF30 SUMF2 ZNF746 SIRPA SAMD10 PKN2 ITPRIP RHOA ZNF384 RNF26 NDUFA5 GLT1D1 SLC41A3 ZNF846 ZSCAN12 TBC1D10C SEC14L1 RNASEH2B STAT3 WDR74 RPL19 TSC22D2 ZRANB1 RAD51C NUMA1 USP32 DDX18 VPS13A CSF2RA RNASEL MBOAT7 SDCBP KLHL21 RAB5A LRPPRC LIN7A OS9 FLOT1 KIAA0232 MYO1F WDFY3 OSTF1 EIF2B4 ZC3H3 KAT6B TTC19 RUVBL1 ZFP36L1 UROS TREM1 RASSF2 MINPP1 SMC6 ZSCAN30 IPMK GTF3A MEGF9 ZNF32 WIPF2 DENND5A LAMP1 KDM7A DCUN1D5 POP1 BLTP3B PRKD2 ZNF777 FOXJ2 PHF13 MME MED18 RPS4X DENND4C RNF130 MMP25 PSEN1 RPS6KA5 TNFRSF10C ZNF141 GLIPR1 DNAJB12 UTP23 ZBTB41 USP4 WDR27 SLC2A1 SCOC ZNF267 PCMTD1 NCF2 RNF169 XRN2 TCEAL3 POMGNT1 PAM MATR3 HAUS3 TAOK2 KCMF1 ZER1 SEMA4A RAB7A MGAM NOTCH1 YARS2 IGFBP3 MEF2D ZFAND3 ZNF827 TNFAIP8 PYCARD NOC2L RPS18 HSPA9 SLC25A26 GOLGA2 SOS2 ITGB7 MARK2 GCA PHC2 HTRA2 ZNF117 TFB2M RASSF3 NUCLEOLIN UBE2B CDC50A SUV39H1 PUM2 VPS37B SLC38A1 EPS15L1 PI4K2B FANCM FAM8A1 IST1 RBM19 MXD1 UBE2R2 N4BP1 RAD18 SUPT4H1 PPP1R16B PBX2 IL1RN WDR26 GTPBP4 PROSER1 SPPL2A PHF10 RGS19 LY9 MAP4K5 TNFRSF9 GCC1 FOXO3 ZNF813 RPS6 THOC5 PPP3CA STXBP2 MBP SPG11 TBC1D8B TECPR1 NRBF2 TMEM229B PAIP2 MIOS SOCS5 RBBP7 NIF3L1 STX3 OSBPL2 SUPT3H PCBP1 TMEM192 NAA40 KLF6 CREBBP SLC7A11 MTCH1 PNPLA7 RHBDD1 DCP2 NUP98 SENP6 COIL ZCCHC3 RASGRP4 LHFPL2 NAA25 TCF7 HINT3 SRF RP2 NCOA1 FOSL2 LPIN1 MDC1 MAPK3 WAS IL17RA DRC9 RPSA NARS2 IL6R SERINC1 HLX USP11 ZC3H8 NUP205 ZFP64 DCAF1 SPTY2D1 PLCH2

Column: 41598_2017_15221_MOESM6_ESM.xlsx-GlattOut-Unnamed_125
Caption: The constructed network contained 21**5**  Supplementary Table 5
Genes (516): HMGB2 YIPF3 DPH2 PLEKHG2 OPTN SIGLEC9 MED11 TM9SF2 STK25 NCF2 NUCLEOLIN SRGN RABGEF1 EXOSC2 KCNJ15 ZMPSTE24 LPIN1 DCTN4 RNF149 RFFL RPS12 GNB2 TPD52L2 ZNF649 KANSL2 TTF2 MBP RAB8A RUVBL1 VTI1A COQ10B RAB7A RTN4 SAT1 KDM6B ZNF148 NADK ZBTB9 ZBTB34 PLXDC1 TMEM18 LASP1 TMBIM1 PPM1D NAA15 TAMM41 MAP1LC3B2 KRR1 TAF9 TRAF5 PRPF39 NCSTN EEF1AKMT2 UAP1 SLC31A2 ZNF286A IGSF8 CTDSP2 WWP2 ZDHHC21 PPIF MAK16 CPEB4 TCAF1 SMCR8 ZDHHC4 COPS8 GPSM3 UBXN4 UBA2 MTMR10 ZFAND5 RXRA MLLT1 SEC14L1 PPM1A PTBP3 UBE2R2 RPGR ERCC5 OXSR1 ITGB3BP RPL34 CEP63 MOB3A SFT2D1 NCF4 TMEM175 NCF1 MANSC1 YPEL5 IBTK NR2C1 DCAF12 PHF20L1 MTFMT FBXO33 SKA2 MOCS2 DGAT2 SLC39A10 DIP2B TRPV2 UBE2B ZFY ZNF746 TLE2 GAB2 SH3GLB1 NUDCD2 RAD1 PSEN1 TTLL4 METAP1 EXOC3 MRPL3 RNF166 NTHL1 MRPL17 ZNF117 PIGL HCAR2 ERV3-1 EID3 WDR26 FANCF SNRPD1 JMJD4 POP5 RARS1 MRPS9 PPP1R21 SMG6 SLC7A6OS ZFPL1 ZFAND6 PLXNA3 XPO6 NIF3L1 SETD1B MAU2 STK39 SC5D NDEL1 CDC50A TWF2 DDX18 SPRY3 GNAI2 ZFAND3 PATJ HAUS4 MEX3C NKIRAS2 SLC38A6 RBM22 ITGA5 THEM4 TBC1D1 RPUSD3 HSPA9 TGFBI ZNF106 ZMYM4 PCSK7 TBC1D22B NSMCE4A RPS8 RASSF3 REPS2 VNN2 CSF3R PPDPF MARK2 SF3A3 SCMH1 DDX50 SLC9A8 KLHL21 TASOR SBNO1 MEFV ZNF792 RNF170 ICAM3 ZBTB5 IRAG1 PPM1B RHOG MRPL9 TRPC4AP RMND5A RRM2B WBP2 XRN2 PRELID1 NDUFV1 NAA60 TPRG1L DCTD NFAM1 JMJD8 UBXN2B RP2 MLLT3 RASGRP4 STXBP2 RASSF7 LRP10 RTN2 RAC1 PNPLA8 PHC2 PELI2 NCBP1 IP6K1 TNFRSF9 NOP58 RAB24 MXD1 PLRG1 ZNF181 MARK4 MSL1 LILRB4 QKI HSPBAP1 FAM91A1 TNFRSF1A STAT3 PADI2 UROS MAGOHB ZNF582 HTRA2 POLR3A ERF ZNF232 SUPT16H TECPR2 SAMD3 IL10RB TSHZ1 TBXAS1 SDCBP NBR1 ZNF124 PPIP5K1 DENND11 WDR43 IL17RA SV2A SLC25A44 LANCL1 FGD3 SREBF2 LTV1 TULP4 PIGO ZEB2 PDCD11 HNRNPH1 TRIM39 TMPO NOL7 DBNL ZNF12 VPS41 KMT2E ZNF281 SKAP1 HDLBP PEX26 FBXO38 MRPS27 RAB11A SP3 NFIL3 KMT5B FAR1 ST3GAL2 MRPL1 FBXO25 PPT2 ZNF544 GPN1 PDHX GNE INO80 ZFAND1 TMEM41A RAB11FIP1 N4BP1 YARS1 RTN3 ZFYVE16 KCTD2 PHF19 FOSL2 RORA YTHDF3 TFE3 FOXO4 TTC31 YWHAB NOC3L PPP1CB CXCR2 TMEM140 STYX ST3GAL4 CDKAL1 USP16 KDM5D ST6GAL1 DCP1B HSD17B11 GOLGA2 RRP1B POLR2J FOXO3 MRM3 NDC1 PRRC2A XPO4 ZNF146 RNF130 RPS13 THAP12 RAF1 KDM4B PLXNC1 DLG1 UPF1 FNIP1 SVIP KPNA1 GDE1 NAA16 STX3 TSC22D4 METTL2A IL21R ITPRIP MPZL3 CCNDBP1 USP4 SP1 TLR1 LILRA2 ZBTB24 RPS4Y1 TMUB2 RPL6 UBA52 SLC9B2 SFXN2 ZNF267 STX10 NUP43 ME2 SLC12A6 VASP MME USP32 MAP2K4 RAP1GAP2 ZSCAN12 RUNX2 SSBP4 LMNB1 KCNA3 GATA3 PIBF1 CXCR1 STX17 RLF RAMAC PHF12 LRG1 SLC7A11 SLC2A4RG TMEM33 LATS2 RNF167 MTMR3 TCEAL8 KIF22 HNRNPK RHOH CLIP1 TARBP1 MGRN1 MAPK9 STARD5 SNX3 TM9SF1 RER1 PSMC2 MTRR SIRPB2 ZNF438 GRB2 FAM53C MKNK2 WAS TM2D2 SPRN NCOA2 RRAGC KBTBD2 EIF5B TLR4 SPOPL CNOT9 PTPN12 IL6R FLAD1 SEPHS1 PINK1 MARF1 RPS19 EIF2B5 TMEM115 RBM23 EIF2D XRCC5 GMFG GATAD2A SPTLC1 MNDA TRIB1 KCNQ5 MBD2 MAGED2 ZNF420 VMP1 FAM193A OS9 RASSF2 SHOC2 MRS2 VPS45 ZFP30 UTY KTN1 HEATR1 ELAC2 R3HDM1 LILRA6 EXTL3 RAB5B SNAP23 RPL21 RPS6 SQOR TRAT1 NUP210 MXD3 HMGN3 H3-3B ST6GALNAC2 TRAK2 TBCEL ELL ZNF320 TALDO1 EMG1 EXOSC10 PPTC7 ZNF567 PRDX3 GBA1 FMNL1 PIK3CD RPL7 ZNF236 TRIM14 IRAG2 FASTKD2 DNTTIP1 PPP6C UBE2W SRSF3 GEMIN2 RPL5 KDM7A CMIP TMEM25 ULK1 TET2 TIMM50 DHRS7 PAIP2 ZMYND11 PHF10 RPUSD4 SDR42E1 ZUP1 WDR1 IARS2 GLUL QSOX1 RNF185 MLKL PDLIM7 LY9 HAUS6 RPL27A DNAJC2 UGP2 LPAR2 DNAJC11 GLT1D1 NUP98 PRAM1

Column: 41598_2017_15221_MOESM6_ESM.xlsx-GlattOut-Unnamed_127
Caption: The constructed network contained 21**5**  Supplementary Table 5
Genes (502): RPS20 PNRC1 SRPRA TXNRD1 TCAF1 ZNF512B TYK2 RXRB NCOA1 SUPT16H HADH GTF2H3 SCO1 CUL4A LYST PTAFR METTL18 PPP4R1 SLC9A1 MSH2 UCHL5 PTPRCAP ZBTB5 SLC6A6 UBA1 ELF2 FCHO2 LPIN1 SNRPD2 MRPS30 THUMPD3 PELO NAP1L4 TMEM97 SAMM50 SFXN5 UBE3B HCK S1PR1 RBMS1 MTMR10 P4HTM ULK1 DNM1L NLRC3 IARS2 EXOSC9 ELK4 RNF130 NUP98 IL1R1 YIPF1 NMD3 PRDM5 GOLGA2 DNAJB6 RTTN EXOSC7 RAF1 ZNF234 TBK1 FASTKD4 FAM53C LSG1 MIDN ZNF345 TMEM150B SLC35B2 KIF3C RAP1GDS1 MRPL42 MYO1F RAB31 TLR6 RTN4IP1 EXOSC2 PPP1R12A TWF2 POLE STXBP2 PAK1 RTN4 RRAGC RETREG2 LEO1 NPEPPS GRAMD1A PRPF40B TRAPPC2L KATNIP NDST1 UBAP1 STAT5B PRKACB ILF3 ZNF213 GABARAPL1 SNX3 WWP2 TARBP1 DNAJC3 RAB7A RSAD1 N4BP1 PIGO EPS15L1 RNF125 CSNK1D NADK2 METTL15 DDIT3 ZNF10 PNPLA2 RASSF2 MXD1 KRAS RPL22 RBBP7 KCMF1 MAML1 UNC13D TECR RALB ENOPH1 HEATR5B LAMP2 STAT5A LSP1 FBXO25 IER3IP1 ZNF20 GK USP9X MAGEE1 MIEF1 PSMD14 LATS2 TMUB1 MRPS5 WDR75 TALDO1 KDM2B ZNF607 RPS8 NCF2 SF3B3 DIMT1 SLC39A13 NOP16 TNFRSF1A SORL1 KIDINS220 PLPP1 FOXO4 PUM3 PLEKHA1 WDR11 THEM4 NAB1 GCA ZCCHC9 XIAP R3HDM1 METAP2 FKBP8 NAA38 ZBTB24 GBE1 KARS1 SUPT4H1 GMPR2 RAB21 MGAM RAB5B SLC35D1 TNIP1 TP53BP2 RPS14 ZNF263 MED28 PSMC2 SIAH1 COP1 RIC8A RAB3D TMEM127 NFIL3 MPRIP SKI QKI KDM1A TSEN34 KIAA0232 EPN1 KCNE3 SLC38A1 YWHAZ FOXO3 TNFAIP2 TAB2 PAN3 REXO2 ROCK1 NUP54 MRPL43 FAR1 ZFAND3 PIK3CG CNPY3 ZBTB9 IFT46 CYB5B TMX2 UNK QSOX1 SNRPC HNRNPA3 MIOS ERMP1 PIGM ZNF398 TNRC6A MTA1 RPSA SLC35F5 ZBTB7B THOC5 IL6R NOLC1 LRP10 DEDD2 MRPL32 LIN37 RPS21 SNRPF LRTOMT SNX25 FDXACB1 IMMP1L STAG1 TADA2B LAMTOR1 MRPL39 ZNF146 DRG2 LAMP1 DNAJC24 CXCR2 ZDHHC6 POGLUT3 TMEM184B NTHL1 ZNF319 LARS1 SPRY3 ELL SLC8B1 TAOK2 USP8 TTC27 CFLAR SLC41A3 VDAC3 TOMM70 PACSIN2 SULT1B1 NUMB TUBA1A TAF9B KDM6B LARP4 IDH3B DOK3 SCAF11 PLEKHM1 PTEN VPS8 MAP1LC3B2 HNRNPA1 HK3 TLR1 NEK1 RAB24 ZNF432 TFEB PHF12 TLN1 XPO4 TOP1 RPS6 SPAG9 GMFG MRPS27 RBBP9 WDR45 UTP4 MRPL19 GPHRA POP1 INTS6 IST1 NCF4 ZMAT2 S100A6 MYEF2 SAP30L EIF4E3 DDX55 ZDHHC18 IFRD1 MBNL3 CCT2 ZNF776 MAPK1 NLRX1 ZNF34 MTMR3 H2AZ1 NOP56 SP140 SLMAP ST7 TLCD5 MRPL9 KLF12 TBL1X ZFP30 ZNF696 PARP15 UBAC1 CMTM1 GORAB IDS SH2D1A PDZD11 TET2 SOS2 SDC2 PRKCD USP32 STK25 ZFP62 TM9SF2 FBXO21 RPL3 TMEM128 SCYL2 XPOT TRIM32 SLC2A3 STAG2 FANCF USP3 MRPS9 TFE3 RXRA FRAT2 ELP2 RPL6 PDZD8 MAST3 MTHFD1 WBP2 USP9Y CYRIB SPI1 DNAJC2 LRRC4 RAD21 STX8 ZNF416 DCAF16 ITPKC NEDD9 NCOA2 MSL1 UBE2B SMYD5 MAK16 STX3 PPIA WHAMM SSR4 RPL7A IRAK3 SP1 PHF23 SH3BP2 MTFMT TK2 WDR26 KDM3B NDEL1 RGS2 USP53 MPZ UXS1 MAN1A2 NOTCH1 ZNF568 SSBP3 LIMA1 ZNF302 ITPRIP TAF2 PRKAR1A HPS4 DCP1B TMEM87A JMY TCEA1 MED13L GRB2 TAB3 RTN3 UBR2 RPF1 POLG2 GPN1 RSBN1L STX18 FCAR RNASEH2C ZNF641 SIPA1L2 HSPA14 PDCD11 RIT1 TIGIT KPNB1 NCF1 ZNF17 RRM2B RPL7 DCTN4 HACE1 PPFIA1 GNE NUCB1 OS9 LRP8 ZBTB41 TRAF3IP3 SLC25A26 RBM28 GNPDA2 ST6GALNAC2 ZNF267 SLC25A44 SMARCAL1 SLC39A14 FTSJ1 PLXNC1 PIK3CD RARA FAM20B MANBA PITPNA MOB3A RASGRP4 TMEM25 NLRP3 CXCR4 MNDA RPL35 GIMAP7 FPGS RECK COQ4 AREL1 FAM133B PSME3 RRP1 ICAM3 HSPH1 UPF3B SRGN CRK RNF19B VMP1 PRXL2A SDCBP SLAMF6 PPIP5K1 MCTP1 STX10 RCOR1 STN1 YIPF3 VPS52 PPP1CB STX7 COTL1 SNX4 PRDX3 GOSR2 KDM4B DDB2 ZNF519 IRAG1 FBF1 MRPL24

Column: 41598_2017_15221_MOESM6_ESM.xlsx-GlattOut-Unnamed_129
Caption: The constructed network contained 21**5**  Supplementary Table 5
Genes (491): GRB2 SVIL VMP1 DNM1L WDR89 ST3GAL4 FLII MANBA MIMS1 SPOCK2 XPO6 DCP2 ZNF75A MYO1F RBP7 TREM1 ZNF530 YARS2 CCT4 SCMH1 GTPBP4 RAB8A MINDY1 MAPK11 TASP1 ORC2 RAB5C UXT YPEL5 ZNF251 SNUPN RNF170 SPAST TRIM33 ZRANB2 SPTBN1 TRADD PPP1R12A UBR2 WDFY3 GABARAPL2 INPPL1 KLHL21 TNS3 HNRNPDL USP10 TAF1A IKBKG ICE2 USP24 KCTD2 ZNF646 HCLS1 RBM41 WDR75 FKBP1A TAF9 ELOVL1 WIPF2 RP2 SLA ZNF589 UBXN2B RPS19 HACL2 XRN1 NANS SRP68 PSME3 RNF20 THRAP3 ZNF124 WWC3 SCRIB NOTCH2 PSMC1 PLAC8 STX5 DROSHA ZNF568 LRRK2 ZNF22 KCNE3 RHOG UBAP1 ZDHHC4 EXOC2 USP19 HSPA1A SPAG9 PUS1 PCMTD1 ZFP64 GPALPP1 PPM1D FAM174A TBC1D1 ZNF697 EVI2A PREPL UXS1 SLK ETAA1 UBN1 NUMB GDE1 RB1CC1 UBE2W MTERF2 DYSF ITK PPP6R3 CYP2R1 FEM1C ZNF786 ZNF510 ZDHHC7 UBE2B S100A9 MRPL50 USP4 GALNT4 MXD1 MAPK1 ZNF525 KCMF1 IRAG1 RPL36A UNC13D TNFRSF10C FPR1 FFAR2 ZFPM1 OSGIN1 ZFP30 MEFV PRKAR1A DOK3 XPOT FOXO4 LEO1 ZNF225 ZNF384 OSBPL2 TRIB2 BUD23 STAU1 PAPOLG NOL11 NCOA4 USP32 METTL5 COP1 RAB1B USP54 RPS27 SBNO2 SDC2 MOB1A PAK2 CHIC2 DDHD2 GAB2 KIF27 TSR1 LNX2 LSP1 SNX27 SACS KDM6B MOCS2 NUP98 RSKR POGLUT3 SUSD6 TAPBP PRPS1 ZNF275 FAABTP NKRF PUM3 SLC5A9 SOCS4 ZBTB40 SLC12A6 GPATCH2 RFFL NBEAL2 MSL1 MRPS12 SEC22C KCTD21 SMNDC1 RAB22A PCBP2 TTC3 SSBP1 PREP SNRNP35 PFDN1 SCML4 PRKCA SPOPL USP28 SURF2 CRLF3 CYB5B ZZZ3 KDM4C PARP2 MRPL1 NDEL1 TIGD2 NVL RPS24 SLCO3A1 RALBP1 NR1H2 RRAGB ZAP70 DDHD1 RNF13 MTMR3 FAM120A LSG1 RCOR1 PPIA NCF2 TDP1 KCNQ5 DNTTIP1 SART3 NIN RAF1 GTF2H3 SH2D3A WDTC1 TLR1 RPS7 SLC35B4 PLPPR2 WAC RBMS2 KIF20B FTSJ1 STAT5B GPAM SETD2 IGF1R ZDHHC18 FCGRT TLCD5 RASSF2 IGF2R ZNF594 TCIRG1 FBXO25 SPRY3 TAF10 RPUSD4 NEDD9 VASP TGFBR2 WBP4 SFT2D1 MPRIP VPS8 TPD52L2 TMEM63A FBXO11 SLC9A1 SLC31A2 TDRD3 NFAM1 RPS12 ENTPD1 PI4K2B SHOC2 MGRN1 PGK1 IFRD1 MXD3 PTAFR TCEAL3 RAD50 GRK6 RYK MRS2 MAP7D3 TNRC6C POLR2M NOC3L SLC35B2 PTEN TOM1 MAML1 PTPRJ R3HDM4 QKI SUPT7L STAG2 H1-2 SLU7 KRR1 TMEM156 NCOA1 EPRS1 PPP1R3B ICMT MAN2A2 NBR1 TMEM161B PGAP6 RASSF3 TLE3 COTL1 MRPS9 SCAF11 IP6K1 EXOSC8 IMMT PILRA TLR2 MACROH2A1 RORA PXN IL6R RNF19B SMARCAL1 SMAD3 RAB27A HECA TBC1D10B TTC39C TPP2 STXBP5 UBB THNSL1 COX11 YIPF3 TSEN15 PPIL2 STX3 SP3 DOCK5 KRIT1 OSBPL3 HADH RPS20 RPSA CNOT12 SDCBP HAL CKAP5 FNIP1 MYO9B MRPL42 MAP3K4 POLR3E PIK3CG TBC1D14 SPI1 ZNF696 OGFOD1 DIS3L NOP14 GNG10 MTHFD1 RBPJ CTBP2 MRPS7 SUN2 STAT3 RASGRP4 GPD1L LAMP2 KDM6A LAS1L DCUN1D4 DCP1B RMND1 ITPRIP SLC26A2 PRKCD ZNF569 MARK2 XRCC5 KIAA0232 SMURF1 GLE1 NSMCE3 FCHO1 FGR ZNF146 RTN4IP1 PTP4A1 TMEM209 MRPS25 RPS3 LRFN1 CYP2U1 TFE3 SMCR8 CMTM2 NCF4 SELPLG PLIN3 DNAAF11 IDS PPM1F PM20D2 DUS1L GCDH TASOR NINJ1 RBM47 PPP2CA MCM3 IPMK MNT RGL2 RXRA OSGEP WWP2 DOCK10 ZBTB33 RNF130 GOSR2 OXCT1 LY9 CYB5R4 RPL9 TFAP4 ZFAND3 KIDINS220 MPZL3 UBA3 ENTPD5 DET1 EMG1 UNC119 SORL1 COX10 MAP2K4 UBL7 RILPL1 POLR3A MTMR6 RAB32 GNAI2 RNF149 ZNF267 SSB ME2 TLK2 ZNF461 ITPRID2 NPRL2 UBE2H POLR3D PPIH RPL24 MBD6 TM2D2 ZNF217 SEL1L PTPRC PYCR2 SEC14L1 KLF7 PCGF6 UBIAD1 R3HDM2 ZNF200 SIGLEC5 MRPS17 IER3IP1 MTREX ZFP36 SNRPD1 HMG20A EXOSC7 RGS14 UPF1 TM9SF2 RAB2A ST6GAL1 SMC6 PKD1 DEDD SWT1

Column: 41598_2017_15221_MOESM6_ESM.xlsx-GlattOut-Unnamed_131
Caption: The constructed network contained 21**5**  Supplementary Table 5
Genes (481): GTPBP8 TSEN34 TBXAS1 HNRNPA3 IRAG1 SHLD2 ZNF678 ZMYND11 H3-3B STK25 RPL30 SURF6 CYTIP ZNF142 TXLNG IFT20 KIF13A SDR42E1 NBR1 SOAT1 MXD1 S100A9 DBNL SLC20A2 TMEM167B NR1D2 TRIM11 PPP1R3B ZMYM6 MIDN WDR89 KAT8 VPS37C CTBS MOCS2 ZFAND3 NLGN3 TRIM13 ECE1 PTEN MAPK13 GTF3A ZNF22 TNFRSF1A CMIP GRK6 TMEM140 RAB24 NARS2 USP12 SLC25A36 SPAG7 DENND11 ETAA1 RPP21 USP36 PPM1A HSF2 VSIG1 UPRT STK35 MAP2K3 LBR RIT1 SMG7 SLC6A6 ZNF563 GOLGA2 MAP7D3 OXNAD1 LRIG1 MRPL1 PRPF39 RPP30 SIRT7 MRPS23 ATOSB LAMTOR3 TAF12 LRRCC1 TADA2B MED28 PMPCA CPD TMEM87A TTF2 TECPR2 ZNF319 NEDD9 EP300 SEL1L SYNCRIP RRM2B USP9Y SUDS3 RALBP1 ZFP62 PNMA1 SSBP3 RAB11FIP1 SERINC1 COP1 PPM1D FCHO2 USP32 NUP98 OSBPL2 UBR2 NEK6 PXN HEBP2 FLI1 ITK RARG PHC2 SPI1 NFIC SRSF8 PFKFB4 SLC44A2 TSSC4 PTBP3 MTFMT RPL5 PINK1 DEDD SP4 WWP2 LPXN TNRC6C UBE2Q2 RPS4X RNF185 DOP1A SMAD3 TOR1A PPP1R10 CROT NUP54 PABPC4 SLAMF6 STAT3 RRBP1 DOCK5 DCUN1D5 POT1 CDC16 NECAB2 SIRPA TNK1 SRP68 HADH MAPKAPK2 NIFK TCIRG1 MRPS14 UNK GABARAPL1 RPL26 DCTN4 TBC1D3H ZNF546 HDAC4 ZBTB9 TLR1 NCF4 ELF1 KCNJ15 OAZ2 CHMP1B ZNF138 LRTOMT PTPRJ WDR59 ZNF148 TBC1D31 NPTXR KIF20B TTC39B IST1 PLIN3 KLHL21 ZNF649 MTHFS UBP1 HSPA6 PGAP3 SP2 RPS27 ELP1 PIGH GTF3C3 POLR3D SNX3 RAP2C MYO1F GGA2 GTPBP4 NFE2L1 SH3BP5L FRAT2 ZNF549 PHLPP2 STAMBPL1 TCERG1 TERF1 GDAP2 ENTR1 LYN MRPL15 ZNF181 NDEL1 IL6R KDM4B PPP2R3C SETBP1 TNFAIP2 LSM10 RTN4 NAA30 FBXO33 LPAR2 IQGAP1 PDCD10 RAB5B UBXN8 POLR3C MBNL3 RRP8 PTGS2 ST8SIA4 SPG11 PPP1R21 PFDN4 ZNF607 PSMB2 SNX13 RASGRP4 FAM133B PRKCB STAU1 SMYD5 ZNF143 MBOAT7 RRP1 TRIB2 TMEM62 FKBP1A IKBKE RAF1 ZNF780A RPS12 KRR1 SETD2 PECAM1 IER3IP1 TPT1 KPNA1 OTUD1 TYW1 UNC13D ERGIC1 MYL6 PSAP PREX1 SPEF2 GRB2 RNF144B GALNT1 RMND5A SPTAN1 THOC5 KDM4C LANCL2 VTI1A STK24 RHBDD1 DCP2 STXBP2 WDR46 STX3 SMARCAD1 SNRPD2 RAB33A RARS1 SLC30A4 EVL XPO4 XPO6 RAB5C GCA PCID2 TMEM11 RCOR1 ZNF567 NKAP ZNF320 NUDCD2 THAP11 ZNF232 ST6GALNAC2 RAB11A NIPAL3 LYST RORA RC3H1 VMP1 ZDHHC18 PILRA ORMDL3 PSME3 MOB3A ZNF34 CYTH4 RGS14 TGFB3 MRPS30 UNC93B1 COX11 NPEPPS ERAL1 IQSEC1 SDCBP WDR20 HAL RNF166 LRP10 FIGNL1 NRBF2 DYSF TALDO1 LYRM7 RAB11FIP3 NSMCE3 SEMA4A SIAH1 TFIP11 WDFY3 UBA52 RANBP6 RNF167 WDR3 KIAA0825 LTV1 STAT6 RUVBL1 PDIK1L RAB21 RABL2B PPP2CA NEK7 POMGNT1 RPS23 NFATC2IP MSN UBASH3A EXOC2 SNRNP40 FMNL1 KIAA0513 MEGF9 RPS14 SPAST WAS DCAF16 VASP SMAP2 MTMR3 URM1 DHX36 TAGLN2 ZER1 VPS4B PRR13 LEO1 ITFG2 DDX3X INKA2 HSD17B11 DPEP2 LAMP2 TIMM22 EXOSC10 SLC2A4RG TFE3 ZBTB34 XRCC3 SMS KDM5C TMCC3 RELT TBC1D10B LTB4R RAPGEF6 ZNF30 GPR108 ZFP64 PYGO2 SHOC2 NOL11 TREML2 MED10 GPSM3 UROS H1-2 KIAA0232 TMEM203 FAM162A HIPK3 PRDX2 KIF5B ICE2 MAST3 NNT DNAJC16 MTCH1 TAF7 KCND1 TIPE2 MTX3 MAP4K4 TPP1 FASTKD2 SP1 SYF2 ZNF594 ZNF516 RHOG MTRR ZFYVE16 CTDSP2 TREM1 GLT1D1 TIMCC NUP205 CMTM6 IGF2R FBRS TOMM70 NCOA2 SPRY3 DOCK8 N4BP1 OSCAR ZNF600 RNF10 SLC22A4 ENOPH1 NDRG1 NQO2 SRPRB RPS8 SMARCAL1 IMMP1L TSHZ1 TIMM50 ITPR3 RXYLT1 RNF130 SIT1 IMPA2 ESF1 FRAT1 TAF13 S1PR1 YPEL5 LCMT2 TCTN3 NOL8 PPP1R12A SLC36A1 MARS2 DDIT3 DEDD2 FGD3 TMCO4 INMT UNC119 MTIF2 NUP133 LASP1
